Paper: PMC12234734
Source: Rummagene, which extracts columns of genes from supplementary tables. Genes are given as human symbols even where the study used another organism, and not in the table's order.

Column: 42003_2025_8348_MOESM4_ESM.xlsx-Fig_8a-Sample; 42003_2025_8348_MOESM4_ESM.xlsx-Fig_8c-Unnamed_1; 42003_2025_8348_MOESM4_ESM.xlsx-Supplementary_Fig_18d-Sample
Genes (8): C2, C3, CA1, CA2, CA3, SLC25A5, TAAR1, TAAR9
